Gene lists read by software from the paper's tables and supplementary files (Rummagene). Names were converted to human gene symbols, whatever the organism studied; row order is not kept.

Genes (50): XRCC5, NUDT21, HNRNPA1, EXOSC2, HNRNPL, VRK1, MTA1, HMGB3, H1-3, NPM1, HSPA1A, HDAC1, DDX1, APEX1, RAN, PPP1CC, RPS19, MPG, H4C9, RPS2, SSRP1, ILF2, PPP1CA, HMGB2, RPL14, EMG1, FUS, ILF3, EIF4A3, RPL13, PARP1, NOP56, PSPC1, DDX17, H4C16, TERF2, H1-5, RPL7A, HNRNPD, TFCP2, HMGB1, HNRNPR, TBL3, DDX5, H2BC15, DDX21, ELAVL1, FEN1, POLR2H, SRSF9
Column: 12985_2019_Article_1249.nxml--Gene_name
Caption: and resolved by SDS-PAGE gel followed by silver staining and Western blot analyses (Fig. **1**)  HIV-1 integrase interacting proteins identified by mass spectrometryDDX21TBL3DDX1XRCC5ILF3HNRNPRSSRP1MTA1DDX5HSPA1AFUSDDX17NOP56PSPC1HNRNPLPARP1HDAC1TERF2TFCP2ILF2FEN1VRK1EIF4A3HNRNPDAPEX1PPP1CAPPP1CCELAVL1NPM1RPL7AMPGHIST1H1DEXOSC2RPS2HMGB2RPL14RPL13HMGB1RANHMGB3NUDT21SRSF9HNRNPA1EMG1POLR2HRPS19HIST1H1BHIST1H2BNHIST1H4IHIST4H4

Paper: PMC6862858
